Source: Rummagene, which extracts columns of genes from supplementary tables. Genes are given as human symbols even where the study used another organism, and not in the table's order.

Genes (7): PTGES, KCNJ1, SLC12A1, AQP2, IGFBP1, CYP1A1, PTGS2
Column: srep04042.nxml--Target_Gene
Caption: Heterozygous cPLA**2**  Sequences of primers used for qPCRAhRRAQP2COX-2cPLA2αCyclophilin-BCYP1A1IGFBP-1mPGES-1NKCC2ROMK

Paper: PMC3918923
